Source: Rummagene, which extracts columns of genes from supplementary tables. Genes are given as human symbols even where the study used another organism, and not in the table's order.

Genes (11): PIM2, CCDC6, ALKBH3, RAD18, CHEK1, MDC1, CHFR, PLK1, PHF8, NEK2, PTEN
Column: fphar-12-648491.nxml--Substrates_of_USP7
Caption: further summarized and arranged the substrate proteins regulated by USP7 involved anti-tumor therapies resistance (**Table 1**)  Substrates of USP7 involved in anti-tumor therapies resistanceALKBH3Beclin-1CCDC6CHFRCHK1HDM2hnRNPA1MDC1NEK2PHF8PIM2PLK1PTENRAD18β-catenin−

Paper: PMC8101550
